Paper: PMC7378235
Gene lists read by software from the paper's tables and supplementary files (Rummagene). Names were converted to human gene symbols, whatever the organism studied; row order is not kept.

Column: 41598_2020_Article_68473.nxml--Correlated_gene
Caption: PCR using SYBRGreen (Enzynomics, Daejeon, South Korea). The primer sequences are shown in Table **6**  Primer sequences used in real-time qPCRCOX1ND4ATP6APPVAV3ADM2KLF11PACS2CIDECHIP1RRASSF4STK10SNCAIPSPON2GPNMBMGPKRT15GPM6BJADE2PLXNA1EPCAMKCNAB2KRT13ULK1HAPLN2LBHEDN2IGFBP7EFEMP1NUB1CNN2PADI2RIMS3HMOX1KLF5VEGFACXCL8NFKB1APIM3JMYUACACHAC1SPIRE1KRT19SPRR2ARBM47ZBTB1MAPK81P2NOVA1FTLFTH1AMPD3MBNL2GAPDH
Genes (54): AKR1C1, ANGPT1, ANGPTL4, BCAS1, CCNE2, CDKN1C, CHAC1, CLU, CRYAB, CTH, CXCL8, DDIT4, DDIT4L, DHRS3, DNAJB4, ECM2, ENHO, EXOC3L4, FBXO2, FLCN, GDF15, H1-4, HMOX1, HPGD, HSPA1A, HSPA1B, HSPA6, JDP2, KBTBD11, KCNE4, KCNG1, KCNJ12, KRT13, MKNK2, MMP1, MMP3, MT-ND6, NDRG1, NFKBIA, NUPR1, OSGIN1, PADI1, RAB3IL1, RAC3, RBM3, SEL1L3, SLC6A9, SP140, SPRR1B, ST6GALNAC2, SULT6B1, TRIB3, XDH, ZFP36

Column: 41598_2020_Article_68473.nxml--Gene
Genes (52): ADM2, AMPD3, APP, CHAC1, CIDEC, CNN2, CXCL8, EDN2, EFEMP1, EPCAM, FTH1, FTL, GAPDH, GPM6B, GPNMB, HAPLN2, HIP1R, HMOX1, IGFBP7, JADE2, JMY, KCNAB2, KLF11, KLF5, KRT13, KRT15, KRT19, LBH, MBNL2, MGP, MT-ATP6, MT-CO1, MT-ND4, NOVA1, NUB1, PACS2, PADI2, PIM3, PLXNA1, RASSF4, RBM47, RIMS3, SNCAIP, SPIRE1, SPON2, SPRR2A, STK10, UACA, ULK1, VAV3, VEGFA, ZBTB1

Column: 41598_2020_68473_MOESM2_ESM.xlsx-aging-Unnamed_1
Caption: showing genes for which expression was altered by more than 1.3-fold by TTFields. (Fig. **2**)  Supplementary Dataset 2
Genes (16): ASS1, ATG7, BCL2, BGLAP, CDKN2A, CRYAB, CTSV, EIF2S1, FBXO4, GCLC, GLRX2, GNAO1, IGFBP5, NAMPT, NQO1, TBX2

Column: 41598_2020_68473_MOESM2_ESM.xlsx-angiogenesis-Unnamed_1
Caption: showing genes for which expression was altered by more than 1.3-fold by TTFields. (Fig. **2**)  Supplementary Dataset 2
Genes (22): ACKR3, ADAM8, ANGPT1, ANGPTL4, ARHGAP22, DAB2IP, E2F7, E2F8, EPAS1, HEY1, HMOX1, HOXA3, HOXA7, JMJD6, NRARP, NRCAM, NRP2, PIK3R3, VEGFA, VEGFC, WARS1, XBP1

Column: 41598_2020_68473_MOESM2_ESM.xlsx-cell_cycle-Unnamed_1
Caption: showing genes for which expression was altered by more than 1.3-fold by TTFields. (Fig. **2**)  Supplementary Dataset 2
Genes (91): ARHGEF2, ARID3A, ASPM, BANP, BOD1, BRD4, BRIP1, CCNE2, CCNF, CDCA2, CDKN2A, CDKN3, CHAF1B, CIT, CRADD, DAB2IP, DBF4B, DDIT3, DIS3L2, DLGAP5, DONSON, DUSP1, DYRK3, E2F2, E2F7, E2F8, EIF4EBP1, EML1, ENSA, EZR, GEM, GPER1, HAUS4, HAUS5, HDAC8, HELLS, INCENP, JMY, KIF11, KIF20A, KIF20B, KIF2C, KIFC1, KLF11, KLHL21, KNL1, KNTC1, LIG1, MAP2K6, MAP9, MAPK13, MKI67, MNS1, NABP1, NCAPD2, NCAPG, NDC80, NEDD9, NUSAP1, ORC1, PCM1, PDE4DIP, PHGDH, PKD1, PLK1, PPP1R15A, PRMT1, PRR11, RECQL5, RGCC, RRM2, RTEL1, SIAH2, SKP2, SMC1A, SNX18, SON, SOX2, SPC24, SPC25, SPDL1, SPIRE1, TAOK3, THAP1, TOP6BL, TPD52L1, TRIM36, TUBE1, TUBGCP5, UVRAG, YWHAE

Column: 41598_2020_68473_MOESM2_ESM.xlsx-cell_death-Unnamed_1
Caption: showing genes for which expression was altered by more than 1.3-fold by TTFields. (Fig. **2**)  Supplementary Dataset 2
Genes (64): ATF4, BCAP29, BCL2, CARD6, CASP10, CD70, CDKN2A, CEBPB, CHAC1, CIT, CLU, CRADD, CRYAB, CTSL, CTSV, CXCR4, DAB2IP, DDIT3, DDIT4, DRAM1, E2F2, EGLN3, EMP2, GADD45G, GCLC, GLRX2, GPER1, HIPK2, HK2, HMOX1, HSPA5, JMY, KITLG, KLF11, KRT15, KRT19, LTBR, LY96, MAP2K6, MAP3K10, MKNK2, NAMPT, NOC2L, NUPR1, OXR1, PERP, PLEKHF1, PPID, PPP1R15A, RASSF5, RPS6KA2, SGK1, SIAH2, SLC5A11, SPG7, SQSTM1, TGM2, THRB, TIA1, TLR4, TRAF4, TRIB3, USP53, XBP1

Column: 41598_2020_68473_MOESM2_ESM.xlsx-cell_migration-Unnamed_1
Caption: showing genes for which expression was altered by more than 1.3-fold by TTFields. (Fig. **2**)  Supplementary Dataset 2
Genes (50): ACKR3, ADAM8, ANGPT1, APC2, ARC, ARPC5, ASPM, CCL26, CTHRC1, CXCL1, CXCL2, CXCL3, CXCR4, DAB2IP, DDIT4, DEPDC1B, DRD2, EMP2, FCER1G, FYN, HBEGF, HOXB9, IL17RA, ITGA2, ITGA6, ITGB4, ITGBL1, KITLG, MATN2, MDGA1, MERTK, MMP1, NDRG4, NEDD9, NRCAM, NRP2, PCM1, PIK3R3, RAC3, S100A2, SDCBP, SEMA3B, SLC37A4, SLC3A2, SLC7A5, TMEM201, TYRO3, VEGFA, VEGFC, YWHAE

Column: 41598_2020_68473_MOESM2_ESM.xlsx-Extracellular_matrix-Unnamed_1
Caption: showing genes for which expression was altered by more than 1.3-fold by TTFields. (Fig. **2**)  Supplementary Dataset 2
Genes (22): ADAMTS1, AMBP, CLU, COL13A1, COL24A1, CTHRC1, CTSL, ECM2, F3, GDF15, ITGA6, LOXL1, LTBP3, MATN2, MMP1, MMP3, SEMA3B, SERPINE2, SERPINH1, TGM2, VASN, VEGFA

Column: 41598_2020_68473_MOESM2_ESM.xlsx-immune-Unnamed_1
Caption: showing genes for which expression was altered by more than 1.3-fold by TTFields. (Fig. **2**)  Supplementary Dataset 2
Genes (80): ACKR3, ADAM8, ARG2, ARHGEF2, ARPC5, ASS1, ATG7, BCL2, BCL6, BMP6, BTN3A1, CARD9, CCL26, CD70, CEBPB, CEBPG, CFI, CLU, CNPY3, CTSL, CXCL1, CXCL2, CXCL3, CXCR4, DAB2IP, DDX60, DEFB108B, DOCK10, EGR1, EMP2, FCER1G, FTL, FUCA1, FYN, GEM, GPER1, H2BC11, H2BC12, H2BC21, HEXIM1, HLA-B, HLA-F, HP, HSPA1A, HSPA1B, HSPA6, IL13RA2, IL1R1, IL20RB, KCNAB2, KDM6B, LTB4R, LTBR, LY96, MAN2B1, MANBA, MID1, MID2, NFIL3, ORMDL3, PAG1, PDXK, POLR3E, PSPC1, RAB43, RAB7A, RFTN1, RGCC, SDCBP, SKP2, STBD1, SYNCRIP, SYNGR1, TLR4, TMT1A, TNFAIP6, TRIM4, XBP1, YPEL5, ZBTB1

Column: 41598_2020_68473_MOESM2_ESM.xlsx-neurogenesis-Unnamed_1
Caption: showing genes for which expression was altered by more than 1.3-fold by TTFields. (Fig. **2**)  Supplementary Dataset 2
Genes (86): ADNP, AHI1, ANKRD1, ARC, ARHGEF2, ASPM, ATF4, BCL2, BCL6, BEND6, BMP6, CAMK1D, CDKL3, CEBPB, CHAC1, CHN1, CIT, CLU, CRABP2, CTHRC1, CXCR4, CYB5D2, DAB2IP, DDIT4, DGKG, DOCK10, DRD2, DVL1, EML1, ENC1, EZR, FKBP4, FYN, GNAO1, GPER1, GPRASP3, GRB10, HDAC6, HEY1, HIPK2, HSPA5, IFRD1, IL6ST, KDM4A, KIF20B, MAP2, MATN2, MDGA1, MTR, NDRG1, NDRG4, NEDD4L, NEFL, NRCAM, NREP, NRP2, NSMF, OBSL1, PCM1, PHGDH, PRDM6, PRDM8, PRMT1, PTPRS, RAC3, RARB, RGMA, ROGDI, RUNX3, SEMA3B, SERPINE2, SGK1, SH3TC2, SLC1A3, SNX3, SOX2, SPP1, SSH1, THRB, TLR4, UGT8, UST, VEGFA, VEGFC, XBP1, YWHAE

Column: 41598_2020_68473_MOESM2_ESM.xlsx-RNA_splicing-Unnamed_1
Caption: showing genes for which expression was altered by more than 1.3-fold by TTFields. (Fig. **2**)  Supplementary Dataset 2
Genes (13): AKAP17A, DCPS, GEMIN2, HNRNPA0, HNRNPA1L2, HNRNPD, JMJD6, PSIP1, SART1, SF3B4, SON, SRSF2, SYNCRIP

Column: 41598_2020_68473_MOESM2_ESM.xlsx-secretion-Unnamed_1
Caption: showing genes for which expression was altered by more than 1.3-fold by TTFields. (Fig. **2**)  Supplementary Dataset 2
Genes (68): ACTN4, ADAM8, ARL4D, ARPC5, ATG7, BRPF3, BTN3A1, CLU, COPG2, CPE, CTAGE4, CXCL1, DMTN, DRD2, DVL1, ENHO, ERC2, EXOC3L4, FAM3C, FCER1G, FTL, FUCA1, HK2, HLA-B, HP, HSPA1A, HSPA1B, HSPA6, KCNAB2, MAN2B1, MANBA, MERTK, NPR3, OLA1, ORMDL3, PCYOX1L, PDXK, PRRT2, RAB26, RAB27B, RAB7A, SCRN2, SDCBP, SEL1L, SERPINE2, SLC1A3, SLC1A5, SLC22A4, SLC38A2, SLC6A9, STARD10, STBD1, STEAP2, STXBP5, STXBP6, SYNGR1, SYT15, TLR4, TMEM38B, TMT1A, TNFAIP6, TRPV1, TYRO3, VDR, VEGFA, VEGFC, XDH, YPEL5

Column: 41598_2020_68473_MOESM3_ESM.xlsx-Sheet1-Unnamed_1; 41598_2020_68473_MOESM4_ESM.xlsx-Sheet2-Unnamed_1
Caption: were altered by TTFields treatment in all four GBM cell lines (≥ 1.5-fold) (Fig. **3**)  Supplementary Dataset 3
Genes (140): AEN, AHR, APP, ARF6, ATCAY, ATG5, BAG1, BCL10, BCL2A1, BMPR2, BNIP2, BNIPL, BRCA2, C5AR1, CAPN1, CASP7, CDKN1B, CHAC1, CIDEC, COLEC11, CSRNP3, CSTA, DICER1, DIDO1, DNMT3A, ECSCR, EIF4G2, EMP1, ERBB4, FADD, FIS1, FLG, G0S2, GADD45A, GADD45B, GBA1, GPX1, GRAMD4, GRK5, GSKIP, GULP1, HIP1R, HMOX1, IER3, IFI27, IFIT2, IFNA2, IGFBP3, IL1B, JMY, JUN, KLF11, KLK13, KLK8, KRT13, KRT14, KRT15, KRT17, KRT19, KRT23, KRT4, KRT6A, KRT75, KRT80, LCN2, LRRK2, MAL, NAMPT, NDOR1, NDUFS1, NFKB1, NFKBIA, NOTCH1, NR4A1, P2RX7, PACS2, PDCD6, PDCD6IP, PDPK1, PERP, PHLDA1, PI3, PIM1, PIM3, PKN2, PKP3, PLSCR1, PMAIP1, PNPLA8, POLB, PPIF, PPL, PRODH, PRSS8, PTGER3, PTK2B, RALB, RHOT1, RPS6KA1, RYBP, S100A8, S100A9, SEMA3A, SGMS1, SH3GLB1, SIRT1, SLC25A6, SMNDC1, SNCAIP, SOD2, SPG7, SPINK5, SPRR1B, SPRR2A, SPRR2D, SPRR3, SRGN, STK17B, STK24, STK26, STK4, TAX1BP1, THOC6, TIA1, TICAM1, TLR4, TMBIM4, TNFRSF1B, TNFSF10, TNFSF12, TNFSF14, TOP1, UACA, UBE2K, UNC5C, UXT, VAPA, WWOX, ZFAND6, ZFP36L1

Column: 41598_2020_68473_MOESM3_ESM.xlsx-Sheet1-Unnamed_5
Caption: were altered by TTFields treatment in all four GBM cell lines (≥ 1.5-fold) (Fig. **3**)  Supplementary Dataset 3
Genes (125): ABCB1, ACTR3, AHR, AKAP9, ANXA11, ARF6, BNIP2, BRCA2, BRD4, BTG2, CAMK1, CCDC124, CCND1, CCNG2, CCNI, CD2AP, CDC5L, CDKN1B, CDKN1C, CDKN2C, CENPA, CENPF, CEP120, CHAMP1, CNOT1, CNOT12, CNOT2, CSNK1A1, CUZD1, CXCL8, DLG1, DMRTC2, DNMT3A, DNMT3L, DUSP1, DYNLT1, EIF4G2, EML1, ESCO1, EVI5, FBXL18, FBXO43, FLNA, GADD45A, GSPT2, HMCN1, HSF1, HSP90AA1, ING1, JMY, KIF18A, KLF11, KLHDC8B, KMT2E, LATS1, MAP3K8, MAP9, MAPK12, MAPRE1, MCM3, MECP2, MICAL3, MIS18BP1, MNAT1, MSH4, MUC1, NAA50, NABP1, NDEL1, NIPBL, NOTCH1, NSL1, PARD6A, PARD6B, PAX6, PDCD6IP, PHLDA1, PIM1, PIM3, PKD2, PKN2, PPP1CB, PPP2R2A, PPP5C, PTPRC, RABGAP1, RALB, RASSF4, RCBTB1, RGS14, ROCK2, RPS6KA1, RPTOR, SASS6, SEH1L, SEPTIN6, SKA2, SMC2, SMC4, SNX9, SON, SOX4, SPIRE1, STAG1, STK10, TAOK3, TEX11, THAP5, TMPRSS11A, TRIOBP, TRIP13, TSG101, TTC28, UBB, UBE2B, UHRF1, USP2, UVRAG, UXT, VPS4B, WASL, WDR18, WTAP, YWHAG, ZNF830

Column: 41598_2020_68473_MOESM3_ESM.xlsx-Sheet1-Unnamed_9
Caption: were altered by TTFields treatment in all four GBM cell lines (≥ 1.5-fold) (Fig. **3**)  Supplementary Dataset 3
Genes (173): ACAA1, ACTG1, ACTR3, ADAM10, ADAM8, ADM, ALCAM, AMPD3, ANG, ANXA1, ANXA2, ANXA3, AP1M1, APEH, APOBEC3A, APOBEC3B, APP, ARPC5, ASAH1, B2M, B4GALT1, BCL10, BLNK, BST2, C5AR1, CAP1, CAPN1, CAPZA1, CAPZA2, CCL3, CCL8, CCR10, CD180, CD22, CD46, CD58, CD68, CD81, CDC42, CDC50A, CEACAM1, CERT1, CKAP4, CLEC5A, CLEC7A, CNN2, COLEC11, CRISP3, CST9, CSTB, CTSZ, CXCL1, CXCL6, CXCL8, DLG1, DMBT1, DNAJC3, DYNLT1, FADD, FCGR2B, FTH1, FTL, GM2A, HEBP2, HLA-A, HLA-B, HLA-C, HSP90AA1, HSPA1A, HSPA1B, IFI27, IFI44L, IFIT2, IFNA2, IFNGR1, IFNGR2, IL13, IL13RA2, IL1B, IL1RAP, IL1RN, IL2RG, IL3, IRF8, IRGM, ITGAX, KCNAB2, KIR2DS4, KRT6A, KYNU, LCN2, LCP2, LGALS3, LILRB2, LILRB3, LRRC7, LYN, LYST, MAGT1, MNX1, MRGPRX2, NFKB1, NOTCH1, NUB1, OAS2, OLFM4, OPRD1, OSTF1, OTUD4, PADI2, PARP14, PDCD1LG2, PECAM1, PI3, PIGR, PKHD1L1, PLAC8, PLAU, PLAUR, POU2F2, PRDM1, PRDX4, PSMB1, PTK2B, PTPRC, PXDN, QSOX1, RAB7A, RAB9B, RAP1B, RIOK3, RNASE7, RNASET2, S100A11, S100A8, S100A9, S100P, SAA1, SAMHD1, SBNO2, SDCBP, SECTM1, SEMA3C, SERPINB1, SH2D1A, SH2D1B, SIRT1, SLPI, SMAD6, SPON2, STAT2, STK10, STX4, STXBP3, TENM1, TICAM1, TIMP2, TLR4, TNFRSF17, TNFRSF1B, TNFSF10, TNFSF12, TNFSF14, TOM1, TREML1, TRIM23, TRIM34, VAMP3, VAPA, VPREB1, YPEL5, ZBP1, ZBTB1

Column: 41598_2020_68473_MOESM4_ESM.xlsx-Sheet2-Unnamed_5
Caption: by TTFields in WT and MT TP53 cells (≥ 1.3-fold changes), and Supplementary Dataset **4**  Supplementary Dataset 4
Genes (167): ACVR1C, ADARB1, ALS2, API5, APP, ARRB1, ATF4, ATP2A1, BAD, BBC3, BCAP29, BCL2, BCL2L11, BEX2, BIK, BIRC2, BIRC3, BLCAP, BNIPL, BRSK2, CADM1, CAPNS1, CARD6, CASP1, CAV1, CD70, CDK5RAP3, CDKN2D, CEBPB, CFLAR, CHAC1, CHEK2, CLU, COLEC11, CRADD, CRYAB, CSRNP3, CSTA, CTSL, CTSV, CXCR4, CYFIP2, DAB2, DAB2IP, DAPK2, DCC, DDIT3, DDIT4, DHCR24, DIDO1, DNASE1, DRAM1, DSG1, E2F1, E2F2, EGLN3, ELMO3, EPHA7, ERCC2, ERCC6, FAIM2, FAS, FGFR2, FLG, FOXL2, G0S2, GADD45G, GCLC, GDF6, GGCT, GPER1, GPX1, GRIK2, GRK5, GSDMB, HIP1R, HIPK2, HMOX1, HRAS, HRK, IFI27, IL1B, IRF1, ITCH, JMY, KITLG, KRT13, KRT15, KRT16, KRT19, KRT31, KRT78, KRT8, LIPM, LY96, MAL, MAP2K6, MAPK3, MCM2, MKNK2, MLKL, NF1, NFKBIA, NGFR, NLRP2, NOTCH2, NUAK2, NUPR1, OPA1, OPTN, OXR1, P2RX7, PACS2, PDK1, PEG10, PEG3, PIDD1, PKN2, PKP2, PKP3, PLEKHF1, PML, PMP22, PPL, PPP2R1B, RASSF7, RNF112, RPS6KA2, RTN3, RYR2, SEMA3A, SHF, SIVA1, SLC5A11, SLC9A1, SLIT3, SORT1, SPG7, SPRR1B, SPRR3, SQSTM1, SRA1, TGM2, THEM4, TIAL1, TLR3, TNFAIP3, TNFRSF10B, TNFRSF11B, TNFRSF25, TNFRSF6B, TNFSF10, TP53AIP1, TP63, TP73, TRAF1, TRAF5, TRIB3, UNC5B, USP17L2, USP53, WWOX, XKR4, XPA, ZBTB16, ZC3H8, ZFP36L1

Column: 41598_2020_68473_MOESM4_ESM.xlsx-Sheet2-Unnamed_9
Caption: by TTFields in WT and MT TP53 cells (≥ 1.3-fold changes), and Supplementary Dataset **4**  Supplementary Dataset 4
Genes (106): ADAM15, ADORA2A, AKT2, ANXA6, ATF4, BAD, BAG3, BBC3, BEX2, BMF, BMP4, BNIP3, C19orf12, CBL, CD70, CDIP1, CDK1, CEBPB, CELA2A, CHAC1, CIT, CITED1, CLU, CRYAB, CXCR4, CYCS, CYP1B1, DDIT3, DDIT4, DEDD2, DLC1, EMP2, FAP, FOXO1, G0S2, GADD45A, GADD45B, GADD45G, GCLC, GSN, HIP1, HMOX1, HRK, HSPD1, IKBKE, IL1B, IL24, INHBA, JMY, KCNIP3, KITLG, KLF11, KRT12, KRT15, KRT19, KRT32, KRT81, KRT83, MAP2K6, MAP3K10, MECOM, MKNK2, NAMPT, NEK6, NGFR, NUPR1, PCBP4, PHLDA2, PIK3R1, PKP2, PLEKHF1, PMP22, PNPLA8, PPID, PPP1R15A, PTEN, RASSF5, RHBDD1, RNF112, RNF41, RPS6KA2, SEMA3A, SGK1, SHC4, SLC5A11, SPG7, SQSTM1, SRGN, TGFBR2, TGM2, THRB, TMBIM4, TMEM79, TNFRSF14, TNFSF10, TNIP2, TOP2A, TRAF4, TRIB3, UACA, USP53, WWOX, XAF1, XBP1, XKR4, YARS1

Column: 41598_2020_68473_MOESM4_ESM.xlsx-Sheet2-Unnamed_13
Caption: by TTFields in WT and MT TP53 cells (≥ 1.3-fold changes), and Supplementary Dataset **4**  Supplementary Dataset 4
Genes (219): ABL1, AHR, AIFM2, AIM2, ALS2, ARRB1, ATF2, ATF4, ATG5, AVEN, BAX, BCAP29, BCL2, BCL2L11, BIRC2, BIRC3, BLID, BMF, BNIP3, BOK, BRAT1, BRSK2, C19orf12, CARD6, CASP10, CASP8, CBL, CD24, CD70, CDCA7, CDIP1, CDKN1A, CEBPB, CECR2, CELA2A, CHAC1, CHEK2, CIT, CKAP2, CLU, COA8, CRYAB, CSRNP2, CTSC, CTSL, CTSV, CXCR4, CYP1B1, DAB2IP, DAPK2, DCC, DDIT3, DDIT4, DEDD2, DFFA, DIABLO, DNASE1, DNMT3A, DOCK1, DRAM2, E2F2, ELMO2, ELMO3, EMP2, EXOG, FAP, FBXO10, FGFR2, FGFR3, FLG, FOSL2, GABARAP, GADD45G, GAS6, GCLC, GHITM, GRIK2, GSDMB, GSDMC, H1-0, HIF3A, HIP1, HIP1R, HIPK2, HK2, HMGB2, HMOX1, HSPA5, HTRA2, IER3, IFI16, IL12A, IL24, IL6R, ING4, INHBA, IRF3, ITGB2, ITPK1, JMY, JUN, KIF1B, KITLG, KLLN, KMT2A, KRT1, KRT15, KRT16, KRT18, KRT19, KRT31, KRT32, KRT81, KRT83, LY96, MAGEH1, MAP2K6, MAP2K7, MAP3K10, MAPK1, MAX, MECOM, MEF2C, MFF, MIEN1, MKNK2, MLKL, MLLT11, MTCH1, MX1, MYC, MYDGF, MZB1, NAIF1, NAMPT, NEK6, NGF, NKX3-1, NLRP3, NME3, NOTCH2, NUPR1, OGT, OPA1, OPTN, OXR1, PAK6, PCSK9, PEA15, PERP, PHLPP1, PIDD1, PIM1, PIM3, PLEKHF1, PMAIP1, PNPLA8, PPID, PPIF, PPP1R15A, PPP2R2B, PRAME, PSEN1, RASSF5, RFFL, RHBDD1, RHOB, RNF216, RPS6KA2, RRAGA, RRAGC, RRP8, RTN3, SFN, SHC4, SHISA5, SIAH2, SIRT1, SLC25A27, SLC5A11, SPATA2, SPG7, SPI1, SQSTM1, SRGN, STK17B, STK3, TAF6, TFAP2B, TGM2, THEM4, THRB, TICAM1, TNFRSF11B, TNFRSF25, TNFRSF6B, TNFRSF9, TOP2A, TP53, TP53INP1, TRADD, TRAF1, TRAF2, TRAF3IP2, TRAF7, TRIB3, TSC2, UACA, UBE2Z, UNC5A, UNC5C, USP53, XBP1, XPA, ZBTB16, ZC3H12A, ZFP36L1, ZNF385A, ZPR1

Column: 41598_2020_68473_MOESM1_ESM.xlsx-aging-Unnamed_1
Caption: drew a Venn diagram showing genes for which expression was altered by more than **1**  Supplementary Dataset 1
Genes (20): APP, ASS1, CDKN1C, CTSV, DNAJA3, DNMBP, IGFBP5, MT-ATP6, MT-CO1, MT-ND4, NAMPT, NQO1, PCK1, PDGFRB, PPP1R9B, PTEN, SIRT1, TFCP2L1, TIMP2, UCP2

Column: 41598_2020_68473_MOESM1_ESM.xlsx-angiogenesis-Unnamed_1
Caption: drew a Venn diagram showing genes for which expression was altered by more than **1**  Supplementary Dataset 1
Genes (36): ACVR1, ADAM8, ADM2, ANGPTL4, COL8A1, CXCL8, DYSF, FGF2, FGF9, FGFR1, FOXC1, FZD8, GPX1, HMOX1, HOXA3, HOXA7, IL18, KLF5, MMP2, NOTCH1, NRARP, PDGFRB, PTEN, RSPO3, SAT1, SCG2, SIRT1, SRPK2, SRPX2, TBX1, TGFBR1, TNFSF12, UNC5B, VASH1, VAV3, VEGFA

Column: 41598_2020_68473_MOESM1_ESM.xlsx-cell_cycle-Unnamed_1
Caption: drew a Venn diagram showing genes for which expression was altered by more than **1**  Supplementary Dataset 1
Genes (72): ACVR1, AKAP9, ARF6, ARHGEF10, ASPM, AZI2, BRD4, CAB39L, CCDC124, CCNG2, CDK5RAP3, CDKN1B, CDKN1C, CDKN3, CENPE, CEP120, CEP55, CHAMP1, CNOT4, CNTLN, CPAP, CSNK1A1, CXCL8, DDX11, DUSP1, EML1, ERCC4, FANCD2, FBXO43, GOLGA6C, GPER1, HBP1, HORMAD1, HSPA2, HUS1B, JMY, KIF20B, KLF11, LATS1, LPIN1, MAPK13, MECP2, MICAL3, MYBL1, NDE1, NOTCH1, PARD6A, PARD6B, PCM1, PIM1, PIM3, PLD6, PLK2, PPP1CB, PPP1R9B, RASSF4, SKA2, SMC1A, SON, SPIRE1, STK10, TAOK3, TCF7L2, TET2, TGFBR1, TSG101, UHRF2, UVRAG, VASH1, WRAP73, WTAP, ZNF365

Column: 41598_2020_68473_MOESM1_ESM.xlsx-cell_death-Unnamed_1
Caption: drew a Venn diagram showing genes for which expression was altered by more than **1**  Supplementary Dataset 1
Genes (79): APP, ARF6, BAD, BID, BIRC2, C19orf12, C5AR1, CADM1, CARD6, CDK5RAP3, CDKN1B, CHAC1, CIDEC, COLEC11, CRIP1, CTSV, CXCR4, DNAJA3, DSG2, EDA2R, ELMO1, EMP1, FURIN, G0S2, GADD45G, GHITM, GPER1, GPX1, GRIK2, GRK5, GULP1, HIP1R, HK2, HMOX1, IGFBP3, JAK2, JMY, KCNIP3, KLF11, KRT13, KRT15, KRT19, MAL, MAP3K5, MKNK2, MX1, NAMPT, NCF1, NFKB1, NFKBIA, NOTCH1, NUAK2, PACS2, PIM1, PIM3, PKP2, PKP4, PLSCR1, PTEN, RHBDD1, RPS6KA2, SAV1, SGMS1, SH3GLB1, SIRT1, SNCAIP, SPG7, SPRR1B, SPRR2A, STK26, STK3, TBX1, TGFBR1, TIA1, TNFSF12, UACA, UNC5B, UNC5C, ZFP36L1

Column: 41598_2020_68473_MOESM1_ESM.xlsx-cell_migration-Unnamed_1
Caption: drew a Venn diagram showing genes for which expression was altered by more than **1**  Supplementary Dataset 1
Genes (60): ACVR1, ADAM8, ADAM9, ADGRG1, APCDD1, ARHGAP35, ARPC5, ASPM, ATP1B1, ATP1B2, AUTS2, C5AR1, CCR10, CXCL8, CXCR4, DNER, EDN2, ELMO1, EPCAM, FERMT1, FGF2, FGFR1, FLRT3, FOXC1, GPX1, GRB14, HES1, HSD3B7, L1CAM, LHX1, LYN, NCK2, NDE1, NOTCH1, NRTN, PALLD, PCM1, PDGFRB, PEX13, PLAT, PLAU, PPP1R9B, PTEN, PTPRF, S100A2, SATB2, SCG2, SDC2, SDCBP, SEMA5B, SLC3A2, TBX1, TGFBR1, TNFSF12, TOR1A, VAV3, VEGFA, WDPCP, WNT5A, ZFAND5

Column: 41598_2020_68473_MOESM1_ESM.xlsx-Extracellular_matrix-Unnamed_1
Caption: drew a Venn diagram showing genes for which expression was altered by more than **1**  Supplementary Dataset 1
Genes (38): COL14A1, COL27A1, COL6A1, COL8A1, CSTB, CTSF, ECM2, EFEMP1, EFEMP2, EMILIN2, FGF9, FLRT1, FLRT3, FRAS1, HAPLN2, HNRNPM, IGFBP7, IL7, L1CAM, LTBP2, MGP, MMP16, MMP2, PLAT, PLSCR1, PTN, PXDN, SDC2, SOD3, SPON2, SRPX2, SSC5D, TIMP2, TIMP4, VASN, VEGFA, VWA1, WNT5A

Column: 41598_2020_68473_MOESM1_ESM.xlsx-immune-Unnamed_1
Caption: drew a Venn diagram showing genes for which expression was altered by more than **1**  Supplementary Dataset 1
Genes (93): ACTG1, ADAM8, AKIRIN2, ALPK1, AMPD3, ANXA3, APP, ARPC5, ASS1, B2M, C1R, C5AR1, C6, CADM1, CCR10, CD55, CERT1, CFH, CNIH1, CNN2, COLEC11, CRIP1, CSTB, CXCL8, CXCR4, DNAJA3, DOCK2, DOK3, DYSF, ECSIT, EVL, FTH1, FTL, GPER1, HLA-A, HLA-B, HLA-C, IFI44L, IFITM2, IFNGR1, IFNGR2, IFNLR1, IGF2R, IL13RA2, IL18, IL1R1, IL2RG, IL7, JAK2, KCNAB2, LAMP3, LFNG, LRRC7, LYN, MAP3K5, MNX1, MX1, NCF1, NFKB1, NMI, NOTCH1, NUB1, OTUD4, PADI2, PARP14, PDAP1, PGAM1, PLAU, PNMA1, POU2F2, PXDN, QSOX1, RAB6A, RAB7A, RAB9B, SBNO2, SDCBP, SEC14L1, SECTM1, SIRPB1, SIRT1, SP100, SPON2, SRPK2, SSC5D, STK10, TAP1, THEMIS, TIMP2, TNFSF12, WNT5A, YPEL5, ZBTB1

Column: 41598_2020_68473_MOESM1_ESM.xlsx-neurogenesis-Unnamed_1
Caption: drew a Venn diagram showing genes for which expression was altered by more than **1**  Supplementary Dataset 1
Genes (100): ADGRG1, APCDD1, APP, ARF6, ARHGAP35, ARHGEF10, ASPM, ATF1, AUTS2, B2M, B4GAT1, CDK5RAP3, CDKN1C, CEP120, CHAC1, CHD5, CLCF1, CLN5, CNTNAP1, COBL, CXCR4, DLX2, DNER, DVL1, DVL2, EML1, EVL, FGFR1, FKBP4, FLRT1, FLRT3, FZD8, GPER1, GPM6B, HES1, HES4, IDH2, IFRD1, JADE2, JAK2, KIF20B, L1CAM, LDLR, LHX1, LRRC7, LYN, MAP3K13, MAPK8IP2, MECP2, MMD, MNX1, MYLIP, NAB1, NAB2, NCK2, NDE1, NOTCH1, NRTN, NTN5, NUMBL, PALLD, PARD6B, PCM1, PDLIM5, PDZD7, PEX13, PLK2, PLXNA1, PPP1R9B, PRDM12, PRDM16, PTCH1, PTEN, PTN, PTPRF, RANBP9, RAP2A, RAPGEF1, RARB, RPS6KA5, RUNX1, SATB2, SDC2, SECISBP2, SEMA5B, SOX3, SPON2, STK26, TGFBR1, TIMP2, TOR1A, ULK1, UNC5B, UNC5C, VEGFA, WDPCP, WNT5A, WNT7B, ZNF365, ZSWIM5

Column: 41598_2020_68473_MOESM1_ESM.xlsx-RNA_splicing-Unnamed_1
Caption: drew a Venn diagram showing genes for which expression was altered by more than **1**  Supplementary Dataset 1
Genes (16): AFF2, HNRNPD, HNRNPM, MBNL2, NOVA1, PPP1R9B, QKI, RBM4B, SF3B1, SLU7, SON, SRPK2, SRSF11, TRA2B, WTAP, ZC3H13

Column: 41598_2020_68473_MOESM1_ESM.xlsx-secretion-Unnamed_1
Caption: drew a Venn diagram showing genes for which expression was altered by more than **1**  Supplementary Dataset 1
Genes (65): ABCC3, ADAM8, AMPD3, ANXA3, APP, AQP1, ARPC5, B2M, C5AR1, CD55, CNN2, CSTB, CTAGE4, CYRIB, DOCK2, DOK3, DVL1, DYSF, FGF7, FTH1, FTL, FURIN, GLS, GNAS, GTPBP2, HK2, HLA-A, HLA-B, HLA-C, IGF2R, KCNAB2, LRRC7, LTBP2, LYN, MECP2, MICAL3, MT-CO2, NFKB1, NMU, NOTCH1, PADI2, PDAP1, PGAM1, PHACTR2, PLAU, POU2F2, QSOX1, RAB11FIP1, RAB6A, RAB7A, RAB9B, RIMS3, SCG2, SDCBP, SIRPB1, SLC1A5, SNX10, STK10, STXBP5, TIMP2, TSG101, VAMP1, VEGFA, XDH, YPEL5
